Paper: PMC8784006
Source: Rummagene, which extracts columns of genes from supplementary tables. Genes are given as human symbols even where the study used another organism, and not in the table's order.

Column: 12864_2022_Article_8317.nxml--Type
Caption: We used HMMER 3.**1**  The details of DHN genes among bread wheat and its relativesYSK2YSK3Y2SK3YSK1SK3K3K6K2K14K8K12SK2SK1K4K7K1K9
Genes (10): KCNN3, KRT1, KRT14, KRT3, KRT4, KRT7, KRT9, MINK1, STK25, STK4
